Gene lists read by software from the paper's tables and supplementary files (Rummagene). Names were converted to human gene symbols, whatever the organism studied; row order is not kept.

Genes (21): CADM1, CPD, DCLK1, DOK6, ERC2, FGF6, FLRT2, GOSR1, GPR137B, IPMK, LNX2, NIPSNAP3A, PIGB, PIK3R1, PUDP, SMC2, TCAIM, TGFBI, TNS3, TUSC3, UBE3A
Column: 1471-2164-15-93.nxml--Nearby_gene
Caption: cells. Similar results were also observed for AraC treatment following siRNA knockdown of TUSC3, C1**4**  Functional studies of candidate genesWnt (TCF/LEF)PIGBZADH2PSME3DOK6TGFBIC14orf169TUSC3RIS1 (TMEM158)LNX2SMC2HLA-DRA

Genes (19): ADCK1, ARHGEF12, CABLES1, DPP7, FKBP5, MAP4K4, MGMT, NXNL1, PIGB, PSME3, PTGR3, PTPN13, RAB40C, RBM15B, RIOX1, SLC2A4, TCAIM, TSLIG3B, UNC13C
Column: 1471-2164-15-93.nxml--Unnamed_7

Genes (10): DOK6, HLA-DRA, LNX2, PIGB, PSME3, PTGR3, RIOX1, SMC2, TGFBI, TUSC3
Column: 1471-2164-15-93.nxml--Gene_symbol

Paper: PMC3930546
